Paper: PMC9469654
Gene lists read by software from the paper's tables and supplementary files (Rummagene). Names were converted to human gene symbols, whatever the organism studied; row order is not kept.

Column: Table_1.docx-0-Gene_Symbol
Caption: sixty-four genes were detected in tumor tissue from LUAD patients in TCGA cohort ( **Table S1**)  Click here for additional data file
Genes (382): CISD2 ERN2 ATF3 HSP90AB1 CEBPB KEAP1 EPM2A HMOX1 ALG2 ATP2A3 PRKAA1 CASP8 PSEN2 RAB1A ANK2 NOS3 ATF6B FOXO1 MAN1B1 CREB3 ERP44 RTN3 CASP9 HSPB1 IL6 GJA1 TAP1 EIF2AK2 NLRP3 AKT1 TFG SNCA TGFB1 SSR4 CD4 TRAF2 SCN4A HSPA4 SLC8A1 UGGT2 RNF185 COPB1 DERL2 RNF139 OXSR1 DDX3X SCAP PDIA2 RPN1 FOS CAV1 VAPB CASP3 ERMP1 TXNIP SEC63 SLC37A4 INPP5K BACE1 SEC24C SAR1A MAPK9 GSK3B ABL1 CYP1A2 PRDX4 RPS27A PRNP DDIT3 SEC61B TMEM208 TUSC3 YIPF5 PARP1 TOR1B CASQ2 PCSK9 SREBF2 ATF6 VEGFA RRBP1 MYH7 PDIA4 GAPDH CLN3 WFS1 HSF1 MANF TG LMAN2 MYOC C9orf72 TECRL STX17 STIM2 EDEM3 CREB3L3 CYBA PON1 NFE2L2 SERP2 CPT2 HSD17B10 EDEM1 SOAT1 ERP29 PKP2 CALR SEC62 DDOST EIF2AK1 EDN1 MIA3 INSIG2 SEC24A CALM1 MAPK10 PPIB NOTCH3 KCNE1 HSPA8 TXN OSBPL8 NFE2L1 STIM1 SEC16A HMGCR ATL1 PREB PDIA6 HLA-B AQP11 SREBF1 ADIPOQ RYR1 TRIM13 DNAJC10 LRRK2 PPP1R15A EGFR ALG1 INS ITPR3 PTPN1 ATP13A1 DNAJC3 SERPINA1 XBP1 OS9 STARD3 SEC23A HSPA1A MBTPS2 PSEN1 DNAJB11 DERL1 SPAST SIGMAR1 RCN2 DNAJB2 ERLIN2 CRHR1 EIF4G1 TAP2 EIF2AK3 TMED4 RTN1 VWF MAPK14 COMT CCDC47 KDELR2 EGF PINK1 UGGT1 CCL2 DHCR24 TXNDC5 MTOR SESN2 DNAH8 RTN4 MAPT SOD2 CASQ1 CALM3 G3BP2 ITPR2 TLR4 APOE HERPUD2 PARK7 UBXN4 SERPINH1 TRIP11 GPR37 SURF4 DNAJB9 SEC13 CCDC88B ERGIC2 STT3B ALB APP APOB VIM TXNDC12 CRYAB CRP GBA1 KDELR3 CHERP VAPA RAB10 SIRT1 PPARG EBP EDEM2 STUB1 MBTPS1 FMR1 BCAP31 TRAM1 G6PD SLN ERGIC3 SEC24B UBQLN1 INSIG1 TAPBP GSR VHL RER1 HSP90B1 TP53 BAX PLN TNFRSF10B CAV3 MAP3K5 CRH IL1B CASP12 LMNA FKBP5 PRKCD RSAD2 RPN2 GBF1 ESR1 ARL6IP1 NR3C1 SCN5A SIL1 ERAP2 CREB1 CACNA1C PTGS2 SQSTM1 BNIP1 CFTR XDH BECN1 SLC6A4 KCNJ5 CLU BCL2 HSPA9 ASPH ORAI1 MTTP NOX4 HSP90AA1 BDNF ITPR1 DERL3 CANX JPH2 CREB3L1 RAB1B H6PD STIP1 NHLRC1 MAPK1 MAP2K7 TOR1A TRDN ATF4 SYVN1 VCP BCL2L1 PDCD6 NFKB1 HSPA1B UBE2J1 KTN1 DDRGK1 HERPUD1 SOD1 CALM2 DSP HSPA5 AMFR TARDBP MIA2 UBC ERN1 CTNNB1 TMBIM6 KCNQ1 ESYT2 TEX264 BSCL2 EIF2S1 ATP2A2 P4HTM HTT PIK3R1 ERP27 FOXO3 UBE2G2 SEC24D UBE2J2 CKAP4 SEL1L CYP2E1 IER3IP1 RYR2 ATP2A1 GJB2 UBXN8 BAK1 KDELR1 TMED9 G3BP1 KCNH2 NOS2 FAF2 AUP1 ATM MPO FOXRED2 DPAGT1 MOGS TMED2 TNF JUN EIF2AK4 SGK1 TMEM33 ERAP1 PRKAA2 ERLIN1 DNAJB12 MAPK8 SEC23B ESYT1 SAR1B HYOU1 POMC CREB3L2 SEC61A1 CASP4 AHCYL1 LMAN1 P4HB FKBP14 CYCS SEC61G MAPK3 MAPKAPK2 CAT SERP1 CANT1 ERLEC1 HTRA2 BBC3 NQO1 SEC31A STT3A PDIA3 DPM1

Column: Table_1.docx-0-Gene_Symbol_1
Caption: sixty-four genes were detected in tumor tissue from LUAD patients in TCGA cohort ( **Table S1**)  Click here for additional data file
Genes (382): AGER UBQLN2 CYB5R4 ICAM1 RHOA SOAT2 PACS2 JKAMP ABCD4 MAPKAP1 EPO PIK3CG PIGN UFM1 SCFD1 DES SUMF2 NR1H2 PRDX5 MX1 FKRP TMED1 TOR1AIP2 TMEM43 APEX1 SRP54 MGST1 ACTA1 EEF1A1 FGFR3 PML G6PC3 TMEM117 CYP1B1 CNIH4 DNAJA1 MAOA BOK RNF183 APOA1 HLA-DRB1 SEC31B PKD1 CNR1 MAN1A1 GLA SSR2 CCND1 DLD NOTCH1 TTN SCD TMX1 S100A1 NPY KCNE2 EIF2B5 TERT TFRC CALHM1 UBE2D1 GRAMD1B THBS1 CLN8 SDF2L1 HSPD1 SRC SLC35B1 IFNG VMA12 CARD14 STK4 VMA22 RNFT1 TGM2 ATL2 SHC1 SSR3 GOSR2 YKT6 JPH1 NLRP1 SACM1L RAB6A TTR CDC42 DHCR7 USP19 NAGLU TMTC3 COL2A1 GABARAP ZFAND2B SRP68 MCFD2 DMPK ORMDL3 UBQLN4 CREBBP ELAVL1 OXT DSG2 LMAN1L GSTM1 REEP1 F2 TMCO1 MYDGF HSD17B12 ALG13 TMX3 C1R PKD2 HFE CRYAA SMPD4 FICD LPCAT3 HM13 EEF2 PITPNM1 TRPM2 HSPA1L TMED7 UBE2D3 ZC3H12A IGF1 KDSR GOLGA2 DBH PMM2 RELA LBR UBA5 CTSD RAC1 AGR2 CYP1A1 UBE2K NGLY1 CDK5 IKBKG AKAP6 REEP4 CALR3 PRDX6 GET4 MUC1 TRPM4 TMED10 KCNJ11 PRKCA PPP1R15B PRL ATR SEC22B JPH3 ADRB2 F8 GBA2 ARL6IP5 GABARAPL2 PCSK6 UGT1A6 FBXO6 CHAT KPNB1 VDAC1 F9 SHISA5 PLOD3 IL10 BRSK2 AIFM1 MSRB3 TIA1 SCAPER UNC93B1 ATP6AP1 CD74 COL7A1 SCAMP5 ANXA5 SRP72 FN1 TRPV4 GANAB YOD1 LDLR TYR ATP1A3 GORASP2 BCL2L11 TNFRSF1A PTPN11 GPX7 MAP2K6 PLA2G6 PTPN2 ALG11 SLC39A14 FUS MPPE1 ACTB MAP2K1 TRPA1 ICMT TECR TMCC1 SP1 BRCA2 STX5 MET COMP PDHA1 RYR3 SDHA TMX2 PON2 BRCA1 DSPP EIF4E CUL1 KNG1 DMD DST CDK1 FKBP4 HTR2A CRHR2 SEC11A SET ELN SCARA3 DSC2 SGTA TH RAB2A DAD1 PLEKHF2 HIF1A KDR FKBP1B FURIN ATXN2 OSBPL3 MAOB STAU1 MAPK13 UBA52 MICB KRAS PABPC1 HTR1A SERPINA3 STX18 CASP7 STAT3 DGAT1 BET1 MICA MDM2 CLN6 CYP2D6 MAP2K4 NPC1 ZFYVE1 PITPNB NCK1 ZFYVE27 CAMK2G CYBB PRDX1 PRDX3 AGR3 CDK5RAP3 HRC CYB5R3 SRPRB RNF186 RCN1 GABARAPL1 ATXN3 ALG14 HLA-DRA PDZD8 PTGS1 CASP2 GRAMD1A HSPA2 CLGN MMP2 SDHB ACTC1 TF GATA1 EP300 PRDX2 LONP1 NOS1 NSFL1C MFN2 DHDDS FAS JPH4 GHRL NUPR1 ZDHHC6 ACTG1 GRIN2A AKAP9 BTRC CDKN1A IL1A SGPP1 GRIN2B CP DNAJB1 FBN1 CAPN1 RHBDD1 UBAC2 BCL2L10 SERPINE1 INSR MAP1LC3A UBE2D2 DRD2 SHH CDKN3 NPLOC4 DNM1L SEC23IP MMP9 SNTA1 TLR9 TMEM214 STARD3NL USO1 BAG1 HMGCLL1 GRIN1 RNF5 MOSPD2 TRIB3 VKORC1 LEP COPA GPX1 NR3C2 NDRG1 UBB MYC MAP1LC3B CAPN2 SSR1 GSTP1 CLCC1 CIB1 PPM1L SYT2 SVIP USH2A SCP2 PRKCSH RINT1 PIK3CA HSPA6 MR1 UGT1A1 HMGB1 GFAP PTGIS VCAM1 OSBP HLA-A UBL4A HSD11B1 POR SLC2A1 PPARGC1A NOL3
